Source: Rummagene, which extracts columns of genes from supplementary tables. Genes are given as human symbols even where the study used another organism, and not in the table's order.

Genes (75): KIR2DL3, BTN3A2, TGFB1, CX3CL1, HLA-DRB5, HLA-DRA, ICOSLG, IL1A, IL10, CD80, TLR4, CD40, CD40LG, CXCL10, HLA-DPB1, HLA-DRB1, VSIR, HLA-DQA1, MICA, IFNA1, SLAMF7, TNFSF9, HLA-DPA1, ARG1, PDCD1LG2, TNFRSF9, VTCN1, HLA-DQA2, CD276, IL12A, HMGB1, CD28, VEGFB, IL2, PDCD1, HLA-DQB1, ENTPD1, SELP, IL13, TNFRSF14, PRF1, EDNRB, HLA-C, GZMA, HLA-A, ADORA2A, HLA-B, ICOS, CD274, IL4, CTLA4, TIGIT, IL1B, CCL5, ICAM1, TNF, IDO1, TNFRSF4, TNFRSF18, CD27, KIR2DL1, BTN3A1, LAG3, HAVCR2, TNFSF4, VEGFA, HLA-DQB2, ITGB2, BTLA, IFNG, MICB, IFNA2, CXCL9, CD70, IL2RA
Column: Table1.xlsx-immunomodulator_statistics_summ-Supplementary_Table_1_The_relationship_between_MSCC_and_immunomodulators

Paper: PMC12283686
